Source: Rummagene, which extracts columns of genes from supplementary tables. Genes are given as human symbols even where the study used another organism, and not in the table's order.

Genes (8): NUP155, NUP88, NUP107, TPR, NUP214, TNPO3, NUP62, GLE1
Column: v1.xml-Table_2-Mutated_protein

Paper: PMC10015220
